Source: Rummagene, which extracts columns of genes from supplementary tables. Genes are given as human symbols even where the study used another organism, and not in the table's order.

Genes (36): SERPINH1, HSPB3, HSPA4, FBXO6, ERP44, DNAJB2, CREB3L4, UBE2J2, HSPH1, HSP90AB1, FAF2, HSPA1B, HSPA1L, HERPUD2, HSPE1, DERL1, CREB3, HSPA8, DNAJB6, DNAJB1, CREB3L3, EDEM2, TOR1A, DNAJB5, DNAJA1, CREB3L2, EDEM3, HERPUD1, HSPA6, HSPD1, HSPA4L, HSPB7, CHAC1, DNAJC4, TOR1B, CREB3L1
Column: pone.0068414.s007.xls-Supplementary_table_4-Gene_identifer; pone.0068414.s007.xls-Supplementary_table_4-Unnamed_1
Caption: fold change ≥1.5 after ZnO-treatment at the 6 and the 24 hour timepoints, respectively (**Table S4**)  The adjusted p-values of the genes within the GO:0006986 “response to unfolded protein” showing whether the gene is differentially expressed in the two comparisons of the ZnO treatments of HMDM samples within the data set GSE39330. By default, when the adjusted p-value ≤0.05 the gene is considered to be differentially expressed between the treated and control samples.(XLS)  Click here for additional data file

Genes (78): IL7R, TNFSF13B, GPR183, CEBPB, CTSS, CFP, CLEC4E, IFITM3, IL1RN, HLA-E, BMPR1A, C1QBP, SECTM1, HLA-DRA, C3, CXCL6, ITGAD, IL1RAP, AQP9, SEMA3C, IGSF6, CD276, CXCL12, ADGRE5, CXCL3, IGF1R, CMKLR1, CCL24, SLC11A1, TLR2, NFIL3, CERT1, GEM, IL19, HLA-DOA, IL1A, IL18, TLR1, NCF4, ATP6V0A2, ENPP2, PROCR, PPBP, HLA-DQA1, FCAR, IL16, THBS1, CXCL5, CCR5, CD1C, IL2RA, HLA-C, HLA-A, CCL20, PF4, TNFRSF14, HAMP, CCL13, IL15, SERPINB9, CXCL14, HLA-F, PTAFR, IFITM2, CD1E, LCP2, CXCL1, FYB1, CCL1, CD74, CXCL8, CCL22, RGS1, CD1A, IRF8, CD1B, PRKRA, OSM
Column: pone.0068414.s009.xls-Sheet1-Differential_expression_search_result_using_adjusted_P-value
Caption: in which the regulated genes in this GO term are highlighted in each dataset (**Table S6**)  The adjusted p-values of the gene-wise differential expression analysis for the genes within the GO:0006955: immune response. The value is marked in red, if the adjusted p-value ≤0.05 and the absolute fold change between the treated and control sample value ≥1.5.(XLS)  Click here for additional data file

Genes (81): HLA-B, CD1A, CMKLR1, CERT1, SERPINB9, CD276, IFITM3, FCAR, IL18, PF4, CCL13, CXCL3, AQP9, IL1A, IL7R, GPR183, CXCL14, ENPP2, PROCR, GEM, CCL15, IFITM2, ITGAD, CXCL6, CD1E, IL16, NFIL3, LCP2, IL1RN, CCL23, IKBKE, OSM, TNFRSF14, IGF1R, CCR5, IL1RAP, CD1C, ATP6V0A2, CXCL1, IL2RA, CFP, CCL20, SECTM1, IGSF6, IL15, CTSS, CXCL8, PTAFR, NCF4, BMPR1A, HLA-E, HLA-DQA1, IRF8, SLC11A1, HLA-DOA, RGS1, TLR2, THBS1, SEMA3C, TNFSF13B, CCL4, CD1B, CCL22, C1QBP, CCL1, PRKRA, IL19, C3, HAMP, CXCL12, CXCL5, CEBPB, TLR1, HLA-A, CD74, CLEC4E, PPBP, CCL24, FYB1, HLA-F, HLA-DRA
Column: pone.0068414.s009.xls-Sheet1-Unnamed_1

Paper: PMC3709991
